Paper: PMC6747760
Source: Rummagene, which extracts columns of genes from supplementary tables. Genes are given as human symbols even where the study used another organism, and not in the table's order.

Column: materials-12-02750.nxml--Group
Caption: The experimental adhesives were prepared, and the groups distributed as presented in **Table 1**  Experimental groups and their respective monomer compositionBis-GMAG1G2G3G4G5G6G0—Control (without treatment)
Genes (5): C6orf47, CLIC1, PRB3, BAG6, GPANK1
